Paper: PMC13235423
Source: Rummagene, which extracts columns of genes from supplementary tables. Genes are given as human symbols even where the study used another organism, and not in the table's order.

Column: v1.xml-Table_4-Unnamed_0
Genes (10): CBX2, CENPA, COL5A2, DOCK6, KIAA0319L, KIF18B, RUMY1, SLC7A4, SPATA4, TSEN15
